Source: Rummagene, which extracts columns of genes from supplementary tables. Genes are given as human symbols even where the study used another organism, and not in the table's order.

Genes (26): ADAR ANXA1 AP3B1 ASCC3 BAIAP2L1 EFTUD2 G3BP1 HSP90B1 HSPA1A IMPDH2 LGALS1 NAMPT PCBP1 PCBP2 PPP1CA PRKRA PURA RICTOR RPL19 SQSTM1 TRIM21 TRIM56 VCP XRCC5 YBX1 YY1
Column: FEB2-595-2872.nxml--Protein
Caption: involved in immunoregulatory functions. A selected number of those proteins are provided in Table **1**  A selected number of NCAP interacting proteins involved in immune response and their associated functionsIMPDH2TRIM56ANXA1AP3B1ASCC3BAIAP2L1HSP90B1PPP1CAPURARICTORRPL19YBX1YY1VCPEFTUD2PCBP1TRIM21EIF2AK2 (PKR)G3BP1HSPA1ALGALS1NAMPTPRKRASQSTM1XRCC5ADARPCBP2

Genes (445): ABCC2 ABCF1 ABTB3 ACADM ACLY ACOT9 ACP1 ACSL3 ADH7 AFG3L2 AGPS AIFM1 AKAP13 AKR1B10 AKR1C2 AKR1C3 ALB ALDH1A1 ALDH3A1 ALDH3B1 ALYREF ANXA1 ANXA4 AP3B1 AP3D1 AP3M1 ARF3 ARF4 ARGLU1 ARL1 ARL2 ARPC1B ASCC3 ASPH ATAD3A ATP2A2 ATP5F1A ATP5F1B ATP5F1C ATP5MG ATP5PB ATP5PO B3GALT6 B3GAT3 BAG2 BAIAP2L1 BRI3BP BUB3 C1orf35 CALR CAPRIN1 CAT CAVIN1 CCT8 CDK9 CFL1 CHCHD3 CHMP1B CHMP2A CISD3 CKAP4 CNP COPA CPNE3 CPS1 CPSF6 CPSF7 CPT1A CSNK1A1 CTNND1 CYFIP1 DAP3 DARS1 DBT DCD DDB1 DDOST DDX1 DDX21 DDX23 DDX28 DDX39B DDX46 DDX5 DDX54 DDX6 DECR2 DHCR7 DHX15 DHX30 DHX9 DNAJA1 DNAJA3 DNAJB12 DNAJC10 DNAJC13 DNAJC16 DOCK7 DPM1 DRG1 EEF1A1 EEF1D EEF1G EFTUD2 EIF2AK2 EIF2S2 EIF3A EIF3F EIF3L EIF4A1 EIF4A3 EIF5B ENO1 EPRS1 ERGIC1 ERH ERLIN1 ESYT2 ETFB EWSR1 EXOSC3 EXOSC4 EXOSC6 EZR FADS2 FAM91A1 FASN FBL FGF2 FLNB FMR1 FN1 FUBP3 FXR1 FXR2 G3BP1 G3BP2 G6PD GANAB GAPDH GCN1 GFPT1 GNAS GPI GPRC5A GRN GRSF1 GRWD1 GSR GTPBP10 GTPBP4 GTPBP6 HACD3 HADHB HEXIM1 HIC2 HKDC1 HNRNPA0 HNRNPA2B1 HNRNPA3 HNRNPC HNRNPH1 HNRNPK HNRNPM HNRNPU HNRNPUL1 HNRNPUL2 HSD17B11 HSD17B12 HSP90AA1 HSP90AB1 HSP90B1 HSPA1A HSPA5 HSPA8 HSPA9 HSPB1 HSPD1 IARS1 IDH3B IK ILF2 ILF3 IMMT IMPDH2 IPO7 JUP KARS1 KHDRBS1 KIF2A KPNB1 KTN1 LAMA5 LAMC1 LARP1 LASP1 LBR LDHA LENG8 LGALS1 LIG3 LIMCH1 LLGL2 LPGAT1 LRCH3 LRPPRC LSG1 MAGT1 MAP1B MAP4 MAP7 MAPKAP1 MAT2A MATR3 MCM5 MGST1 MICU2 MID1 MRPL11 MRPS12 MRPS15 MRPS2 MRPS22 MRPS23 MRPS24 MRPS26 MRPS27 MRPS34 MRPS6 MSH2 MT-CO2 MTDH MTFMT MTHFD1 MTIF2 MTPAP MUC5AC MUC5B MVP MYBBP1A MYOF NAMPT NEMF NME4 NONO NOP58 NQO1 NSUN2 NSUN4 NTPCR NUMB OAS3 PABPC1 PABPC4 PARP1 PAXX PBXIP1 PCBP1 PCNA PDCD6 PDCD6IP PDIA6 PFKP PFN1 PGAM5 PHB2 PHGDH PKP3 PLEC PNO1 PNPLA6 POLRMT PPIA PPP1CA PRDX4 PRKDC PRKRA PRPF40A PRPF6 PRPF8 PSPC1 PTBP3 PTCD3 PTDSS1 PUF60 PURA QARS1 QPCTL RAB10 RAB11B RAB1A RAB5C RACK1 RALY RAN RARS1 RBM28 RBM3 RBM39 RBMX RCC2 RFC5 RHOC RHOF RICTOR RNF213 RPL13 RPL19 RPL26 RPL27 RPL36 RPL36AL RPL38 RPL39 RPN1 RPS10 RPS12 RPS13 RPS14 RPS15 RPS16 RPS17 RPS18 RPS19 RPS2 RPS20 RPS23 RPS24 RPS25 RPS26 RPS27 RPS27A RPS27L RPS29 RPS3 RPS3A RPS4X RPS5 RPS6 RPS7 RPS8 RPS9 RPSA RRAS RRAS2 RRBP1 RTCB RTN4 RTRAF RUVBL1 RUVBL2 SAR1A SEC61A1 SERBP1 SFPQ SGPL1 SLC25A1 SLC25A10 SLC25A11 SLC25A13 SLC25A22 SLC25A3 SLC25A4 SLC25A5 SLC25A6 SLC39A10 SLC3A2 SLK SMAD3 SMARCA5 SMC2 SMC4 SNRPB SNRPD1 SNRPD2 SNRPD3 SPATS2L SQOR SQSTM1 SRC SRRM1 SRSF1 SRSF2 SRSF3 SRSF5 SRSF6 SRSF7 SSBP1 SSR1 SSR4 STAU1 STRAP STT3B SYNCRIP TECR TFAM TFB1M TGM2 TJP3 TKT TMCO1 TMEM160 TMEM33 TMEM97 TMPO TOP2B TOP3B TOR4A TRA2B TRAM1 TRIM21 TRIM56 TRMT10C TSLIG3A TSLIG3B TSR1 TUBA1C TUBB TUBB6 TUFM TUSC3 U2AF2 UGDH UPF1 UQCRC2 USP10 USP34 VAPA WDR1 WDR11 WDR5 XRCC5 XRCC6 YBX1 YBX3 YME1L1 YTHDC2 YWHAE YWHAG YWHAQ YWHAZ YY1 ZC3HAV1 ZNF207 ZNF787
Column: FEB2-595-2872-s006.xlsx-Sheet_1-NCAP_interacting_proteins_NCAP-GFP-His_Untreated_GFP-His_Untreated
Caption: were averaged from triplicates of three different comparisons, namely GFP‐NCAP‐His‐UT/GFP‐His‐UT, GFP‐NCAP‐His‐ARS/GFP‐His‐ARS and GFP‐NCAP‐His‐ARS/GFP‐NCAP‐His‐UT (Table **S2**)  Table S2. List of NCAP interacting proteins (GFP‐NCAP‐His‐UT/GFP‐His‐UT, GFP‐NCAP‐His‐ARS/GFP‐His‐ARS and GFP‐NCAP‐His‐ARS/GFP‐NCAP‐His‐UT)  Click here for additional data file

Genes (452): AARS1 ABCD3 ABTB3 ACLY ACOT9 ACP1 ACSL3 ACTR2 ADAR ADH7 AFG3L2 AGK AIMP1 AIMP2 AKR1B1 AKR1B10 AKR1C2 AKR1C3 ALDH1A1 ALDH2 ALDH3A1 ALDH3A2 ANXA5 AP3D1 AP3M1 AP3S1 APMAP APRT ARF3 ARF4 ARF6 ARL1 ARL2 ARPC1A ARPC1B ARPC2 ARPC3 ASPH ATP2A2 ATP5F1A ATP5F1C ATP5MF ATP5PB ATP5PO BAG2 BANF1 BRD4 BRI3BP BUB3 CANX CAV1 CAVIN1 CAVIN2 CCT2 CCT3 CCT4 CCT8 CDK9 CFL1 CHCHD3 CHLSN CHMP2A CISD3 CKAP4 CLN6 CNP COASY COQ8B CPS1 CPSF6 CPSF7 DARS1 DBT DCAF7 DDB1 DDOST DDX1 DDX17 DDX21 DDX28 DDX55 DDX6 DHX15 DHX29 DHX30 DHX9 DIMT1 DLST DNAJA1 DNAJB12 DNAJC10 DNAJC13 DOCK7 DPM1 DSTN DYNLL1 EBP EEF1A1 EEF1D EEF1E1 EEF1G EEF2 EFTUD2 EHD2 EIF2AK2 EIF2S2 EIF4A1 EIF5B ELAC2 ELOB ENO1 EPHX1 EPRS1 ERLIN2 EXOSC4 EXOSC6 FAF2 FAM120A FAM186B FMC1 FMR1 FTH1 FUS G3BP1 G3BP2 G6PD GFPT1 GPI GPX8 GRWD1 GSTP1 GTF3C4 GTPBP10 H1-10 H2BC11 H2BC18 HACD3 HADHA HKDC1 HNRNPA0 HNRNPC HNRNPDL HNRNPF HNRNPH1 HNRNPK HNRNPL HNRNPM HNRNPR HNRNPU HNRNPUL1 HNRNPUL2 HSD17B11 HSD17B12 HSP90AB1 HSPA1A HSPA2 HSPA5 HSPA8 HSPA9 HSPB1 IARS2 IDH3B IDH3G IGF2BP1 IGF2BP3 ILF2 ILF3 IMMT IPO7 IST1 KHDRBS1 KPNB1 KTN1 LAMA5 LAMB1 LAMC1 LARP7 LBR LDHA LDHB LGALS1 LIG3 LMF2 LPGAT1 LRPPRC LRRC47 LRRC59 LSG1 LSM12 MAGT1 MAP1B MATR3 MCM7 MGST2 MGST3 MICOS13 MICU1 MRPL11 MRPL12 MRPL14 MRPL33 MRPL48 MRPS11 MRPS17 MRPS2 MRPS22 MRPS28 MRPS34 MRPS7 MRPS9 MSH2 MTDH MTHFD1 MYBBP1A NACA NAMPT NME2 NME3 NME4 NMNAT1 NONO NOP2 NPM1 NQO1 NSUN2 NTPCR NUDT21 NUFIP2 P4HB PABPC1 PARP1 PBXIP1 PCBP1 PCBP2 PDCD6 PDIA4 PDLIM5 PFKP PGAM5 PGD PIP4K2C PKM PNPLA6 PPIA PPP2R1A PRDX1 PRDX5 PRKRA PSMC1 PSMC2 PSMD2 PSMD8 PTBP1 PTCD3 PTGES3 QARS1 QPCTL RAB10 RAB11B RAB1A RAB1B RALY RAN RAP1B RARS1 RBM39 RBMX RCN2 RECQL RER1 RFC3 RFC4 RFC5 RHOC RHOF RNH1 RPA1 RPA2 RPL10 RPL10A RPL11 RPL12 RPL13 RPL13A RPL14 RPL15 RPL17 RPL18 RPL18A RPL21 RPL22 RPL23 RPL23A RPL24 RPL26 RPL27 RPL27A RPL28 RPL3 RPL30 RPL31 RPL32 RPL34 RPL35A RPL36A RPL37A RPL38 RPL4 RPL5 RPL6 RPL7 RPL7A RPL8 RPL9 RPLP0 RPLP1 RPLP2 RPN1 RPN2 RPS10 RPS11 RPS12 RPS13 RPS14 RPS15 RPS15A RPS16 RPS17 RPS18 RPS19 RPS2 RPS20 RPS23 RPS24 RPS25 RPS26 RPS27 RPS27L RPS28 RPS3 RPS3A RPS4X RPS4Y1 RPS5 RPS6 RPS7 RPS8 RPS9 RRAS RRBP1 RSL1D1 RTCB RTN4 RTRAF RUVBL1 RUVBL2 S100A4 SAR1A SCD SEC22B SEC61A1 SEC61B SFN SFPQ SGPL1 SLC1A5 SLC25A1 SLC25A10 SLC25A13 SLC25A22 SLC25A3 SLC25A5 SLC25A6 SLC27A2 SLC39A6 SLC3A2 SLC67A1 SMARCA5 SMARCC2 SND1 SNRPB SPTBN1 SQOR SQSTM1 SRC SRP14 SRP9 SRRM1 SRRM2 SRRT SRSF1 SRSF10 SRSF2 SRSF3 SRSF6 SRSF7 SSBP1 SSR1 SSRP1 STAU2 STT3B SUPT16H TAOK1 TARDBP TARS1 TBL2 TCP1 TECR TEFM TFAM TGM2 TMCO1 TMEM160 TMEM208 TMEM33 TNPO1 TOP1 TOP2B TRA2B TRAM1 TRIM25 TRIM47 TRMT10C TSLIG3A TSLIG3B TUBA1B TUBB TUBB3 TUBB4B TUFM TUSC3 U2AF1 U2AF2 UCHL1 UQCRC2 USP10 VAPA VCP VDAC1 VDAC2 VDAC3 WDR1 WDR11 WDR5 XRCC5 XRCC6 YTHDC2 YWHAB YWHAE YWHAG YWHAQ YWHAZ
Column: FEB2-595-2872-s006.xlsx-Sheet_2-NCAP_interacting_proteins_NCAP-GFP-His_Arsenite_treated_GFP-His_Arsenite_treated

Genes (83): AARS1 ABCC2 ACTN4 AGK BAG2 CALU CAMK2D CAPZA1 CAV1 CCPG1 CPSF6 CWC22 DAD1 DLST DSTN EFTUD2 EIF5A ERLIN2 FLNB FUS GNB1 GPI H1-10 HNRNPC HNRNPR HNRNPU IGF2BP3 IPO7 MAT2A MCM7 METTL17 MOV10 MRPL16 MRPL55 MRPS11 MRPS9 NAP1L1 NMNAT1 NOP56 NSF NT5E OGT PCBP1 PDLIM5 PFN2 PGD PHB1 PLEC PRDX5 PRMT1 PSMD13 PSMD2 PTGES3 PYGB RALY RBM39 RBMX RNH1 RPL15 RPL24 RPL28 RPL32 RPL37A RPL6 RPLP1 RPS11 RPS2 RPS23 SRSF7 SSBP1 TCP1 TFAM TOP2B TRIM21 TRMT10C TWF1 TXN VCP VDAC1 VDAC2 VPS4A YWHAQ ZNF281
Column: FEB2-595-2872-s006.xlsx-Sheet3-NCAP_interacting_proteins_NCAP-GFP-His_Arsenite_treated_NCAP-GFP-His_Untreated

Paper: PMC8652540
